Gene lists read by software from the paper's tables and supplementary files (Rummagene). Names were converted to human gene symbols, whatever the organism studied; row order is not kept.

Genes (1986): COL5A1, SLC35F1, ALPK2, MT-ND2, CAPS, EEF1A1, UBC, VAV3, COL1A2, SEMA5A, ABCG2, PDE3A, EGFR, PFN1, APOC3, KRT5, HEPACAM2, TUBB4B, GFRA4, HMGB1, LIPE, GRM3, ECHS1, KAZN, RPS15A, ZNF106, TTR, JUN, ABHD12, COL17A1, HDAC9, FLNA, SALL2, TENM4, PPP1R9A, LTBP4, MFAP4, RERGL, ACTG2, CSRP3, SGCD, ST3GAL1, OGFRL1, CALR, CFAP36, MLLT3, MBNL2, IL17RB, BICD1, OCLN, DBI, LRRIQ1, HNRNPF, SLC25A13, SERPINA5, GABRB3, PVALB, CLIC5, ARHGEF26, SFRP2, LAPTM5, IKZF1, CTNNA3, LUC7L3, EMB, KLF9, TCF12, MAML2, SFTPB, DISP1, FUT9, TRIP10, PLPP3, OSBPL3, MT-ND4L, RAMP2, RGS10, TNS1, USP24, TENM3, PON3, PHYHIPL, NFIL3, CHRDL2, CMYA5, MAP1B, RIMBP2, LHFPL3, RAPH1, MYZAP, MEGF9, SLC6A4, SLMAP, HIGD1B, RPS10, RPS16, CLNK, CDH18, FOXA1, CRIP1, ADAMTSL1, PLN, BEX3, CAMK2N1, P2RY12, NEFL, PTPN14, ROBO2, CCL26, RTN3, MACF1, TMEM229B, TRPM7, PGM5, SMYD2, ITGB1, PTGR1, S100A10, SLIT2, ARHGAP12, GRID2, ELF5, LALBA, BTN1A1, ERG, BICDL1, ADGRL3, TIMP3, PTPRC, SCARA5, ARSB, ERRFI1, ITSN1, LIPC, RPL23, ASPH, MAML3, HSPA6, DACH1, KIRREL3, MYBPC1, TPM4, SNX4, KCNK13, FAM13A, GUCA2B, RPL22, GPR174, FCHSD2, RBM20, NAALADL2, ADAMTS5, INPP5D, CAVIN2, KIT, GPRC5A, TSPAN7, RYR2, EMP2, ARPP21, HERPUD1, SORCS1, FNBP1, EID1, SCEL, ELK3, RPS3A, UNC5D, SMOC1, RPL4, NUDT4, SOX6, PRLR, FGF13, SCD, ITM2C, LAT2, S100A9, PDZRN3, CD59, NEB, ENPP2, APOC4, CXADR, ARPC1B, KRT18, GNRHR, TMCC1, COL8A1, GMFG, EFEMP1, LRRTM3, PTPRD, TGFBI, ANK3, MS4A2, NRXN3, MRC1, PDE4DIP, AQP3, KLF6, NFKBIA, FGG, TNNC2, SERPINH1, EFNA5, CCDC186, SLC44A1, ARHGAP24, CCDC180, MYL11, RAB18, FGL1, NOVA1, NALCN, CD99, CCNG1, LPL, MANF, SELENOP, TTLL7, TFDP2, EEF1B2, LRP2, NLK, MIA3, CSN2, TBC1D9, GFRA1, JMJD1C, ATP2B2, CFAP100, SEPTIN7, PPP1R12A, ROBO1, RPS27A, CASQ2, PABPC1, GC, RBM24, MEGF10, EGFLAM, ATP5F1E, MEIS2, IGFBP4, GRIA3, VSNL1, PEBP4, RPL8, PDE10A, RWDD4, NOTCH2, TCN2, SERPINC1, ABCC1, SPAG16, ANK1, ENPP1, LDLR, PAX5, PCOLCE2, KIAA1217, MCAM, PPP1R27, PSTPIP2, FGB, PLA2G7, TENM1, EPHA6, WFDC1, PRKD1, LRMDA, DTNA, ITGAM, MYBPC2, MKI67, ADGRE5, ADAMTS20, ST6GAL2, XDH, SPECC1, CLDN18, PEG3, CAT, HMGB2, PRKN, LNPK, USP32, ACSL1, ACADL, MYO6, ROCK1, PARD3, MAP2, IGFBP5, SFTPC, DNAH5, ACER3, RELN, TEK, LYVE1, LPP, NCAM2, HSD11B1, VNN2, KSR2, ADGRV1, CSF1R, CD200, ENAH, CCDC141, GPNMB, MYO5B, CPE, ATP2B1, LTB, PEX5L, POU1F1, PPIB, DSCAML1, ZFAND3, HPX, IFT57, SPTBN1, PREX1, LMNA, CSN1S1, RPL13, G0S2, PTPRO, MGAT4C, SLC44A5, TCAP, DLGAP1, KCND2, KYNU, PLEKHG1, TP63, UNC79, GFPT1, GULP1, CPM, MUC15, ANXA3, DDX5, ADGRF5, INSIG1, PRDX5, EIF1, SDC4, TRERF1, RBP4, DDR2, SLC4A4, KLF12, SLC24A2, CKMT2, HECW2, PGAM1, MIOX, ANXA1, CDK14, JUP, NEDD4L, AFF3, BSG, MYCBP2, MAPRE2, PPIA, RPS3, KCNMB2, LRRC4C, DPT, PDE1A, PIGR, PCLO, GABRG3, SLC16A6, HSP90B1, ANXA4, HHIP, TMPO, CRYAB, XIRP2, SYK, P3H2, RPS8, LINGO2, RPL13A, ASB5, L1CAM, ARPC1A, PDLIM5, PAH, LMO7, TOMM7, MYO5A, SH3RF2, WDFY3, B3GALT1, ASTN2, CLEC3B, SGCZ, SLC9A9, EML6, KCTD12, DHRS7, LIFR, OLFM1, RGS2, RPS25, CD3E, ALDOA, ATP8A1, ZBTB20, RPS17, CFAP54, ANTXR1, GRM5, NRAP, SLCO3A1, WARS1, RACK1, ACSS3, ADAM19, COTL1, GCNT1, IL1RN, CLDN15, CAPN3, CSRNP3, SORT1, EEPD1, UNC80, EDIL3, DCN, RPL35, JAK1, FLRT2, ETS1, RGS7, SPCS1, ID2, TPPP3, COL6A3, UGT8, PLEKHH1, IRAG1, GLDC, N4BP2L1, RASEF, SHTN1, SLC16A7, LGALS3, SLC16A1, PCDH11X, COL5A3, ACTN2, ADGRL4, CDO1, GRIA2, JCHAIN, AZGP1, GLT8D2, RUNX1T1, HIVEP2, LVRN, MRC2, SOX4, GJA4, LDHB, LAMA4, CD36, SLC41A2, LDB2, PPP1R15A, SEZ6L, PDE8B, MGLL, DOCK10, PRG4, SLC26A2, MN1, RIBC2, GNG11, BTNL9, IGSF11, SIK2, EYA1, ADAMTSL3, CDH11, TENM2, CXCL16, BDNF, FTH1, BEST3, NEDD9, AFF1, MT-CYB, ABHD2, CCDC39, PPFIBP1, HOPX, RGS6, RPS18, THRB, PAQR8, CHGB, GPCPD1, TXNIP, CLIC4, MTARC1, BAIAP2L1, CD81, EBF2, PODXL, ADGRG6, SSR2, DNM1, CAV1, THSD7B, DCC, IL18R1, LAPTM4A, TNFSF11, TEC, VWF, ELL2, DNAJC12, SLC26A11, ROBO4, CC2D2B, EPCAM, TNXB, TTN, WDFY2, EYA4, SESN3, NALF1, TSHZ2, ACTN1, GPX3, PDIA6, ACAT1, F2RL2, IKZF3, UTRN, NEK10, PPP2R2B, SOX5, RPL32, SLC2A3, CORO1A, LCP1, TSC22D3, CAMTA1, ENG, LPO, RETREG1, NDFIP1, TMSB4X, TAGLN, PAX7, FOXO1, FRMD5, SERPINI1, S100A2, DYSF, TAGLN3, MYO1B, FOSB, NOTCH3, PHACTR2, TBC1D5, LRRC1, RTN4, GRIA1, AGT, GPX1, VMO1, AQP1, CDH4, KLF5, CACNA2D3, SORBS1, FTL, KCNH8, LPIN1, LPGAT1, NAV3, FABP1, TRAM1, NAPSA, SYNE2, PIK3AP1, SCN7A, CD96, C8A, DLGAP2, CNTN5, DNAJB1, F2, CPS1, CALD1, FKBP2, COL4A4, MSX1, NEFM, ACAA2, PROX1, EDNRA, ACTR3, TMEM178B, RIDA, ANGPTL4, B4GALT1, CENPF, SFRP1, ALDH1A2, JAM2, ZFP36L1, IDO1, ADD3, FGD4, GATA3, MT-ND4, NRCAM, APOA2, PPARG, NLGN1, RPL7A, SRGAP2, PTN, RPS24, CD68, HPGD, FMO2, NPM1, THSD4, PLA2R1, KCNMB1, CAPSL, LY96, DNAJC6, SASH1, MDGA2, LAMB1, GAPDH, NR3C2, IGFN1, CDH13, CX3CR1, ADGRG1, AKT3, CCNL1, GABARAPL1, NFIA, DNASE1L3, DMD, TDO2, SPINK4, TSPAN1, ARHGAP6, CLDN1, NOX5, TXN, SNAP91, CD44, CGN, SLCO2A1, AGR2, HPSE2, DAPK1, PPFIA2, MBOAT2, DCLK1, IL1R1, LAPTM4B, LTF, NPAS3, SCGN, TLN2, PLIN1, NDRG1, TMBIM6, COL15A1, SHROOM3, GJA1, SPARC, TBC1D12, MYH9, NNAT, ZDHHC14, ERBB3, VEGFA, TAFA2, CHGA, OLFML2A, SPOCK2, SLC34A2, PDXK, FSTL5, ATP2A2, IGF2, RPS21, COLEC12, SLC6A20, NCKAP5, TPT1, GAREM1, IFNGR1, HSPG2, CPNE8, PCDH9, SBSPON, TGFB2, MEGF11, UBA52, HSPA5, CSMD1, MATN2, SMARCD3, PTPRT, CADM1, HES1, ALB, S100B, CXCL17, DIP2B, GAS1, CTBP2, MITF, PALLD, AGAP1, ITPR2, OGN, RPL38, PSMB9, SPP2, PLXNA2, DOCK4, STXBP1, NEBL, PARD3B, TXNDC5, MYOM2, CDH12, WFDC2, SYT11, LDB3, C5AR1, LRRFIP1, RPS11, UST, ITPRID1, LRIG1, SEC62, NOSTRIN, CD164, APOC2, GATA2, MYOZ2, LUM, DOCK2, PTPRB, CCL5, FGF12, IGFBP7, NFE2L1, CREB3L1, SYNE1, ENO2, STK17B, EMCN, EPAS1, LARGE1, HMGCS2, APP, SIX3, CRIM1, JAKMIP2, OCIAD2, TLE4, PCDH15, FCGBP, ARPC2, RPL27A, HAO2, AHNAK, HSPB8, TALDO1, CA10, CSN3, B3GALT5, ABCB4, PLPP1, ACVR1C, ERBB4, CELF2, PIEZO2, FRMD6, ARHGAP28, RPL34, HSPB1, ITIH2, PITX2, ATP2A3, PHKA1, MT-ND5, GREB1L, PLCB1, RUNX1, LRP4, GUCY1A1, VASP, TSPAN13, FGFR1, ROCK2, ATP5IF1, C1QA, HYPK, ADGRL2, LIMCH1, PDGFRB, LMOD1, COL12A1, SEMA6A, LGI1, ETV1, TIMP1, GPC6, CASP7, EMP1, SLC29A1, CERS6, PON1, ACSM1, ARHGAP31, RBFOX1, MT-CO1, NID1, GPAM, YWHAB, RBPMS, TEAD1, F3, EPB41L2, ARL14EP, ENKUR, S100A14, PPP2R3A, PPL, CDH20, PAM, C2, GAP43, DENND1B, CD82, NUCKS1, MYT1L, C1QC, NTRK2, SMARCA1, BCL11A, GATM, STOM, RALGPS2, HS6ST3, NKAIN2, CDH5, ORM1, NUCB2, UCHL1, RELL1, PDPN, PTPRM, ANO6, CTSA, TNNT2, TPM2, SVIL, WSB1, GHR, GMDS, PDE1C, ARPC5, ACOT12, ACTG1, SNURF, PDGFC, RREB1, PTPRZ1, CEBPD, CXCL14, NINJ2, LMCD1, CCDC30, RPS2, MGST1, SEC61B, HSD17B13, CPA3, CFL1, RAB6B, MECOM, STMN2, ADIRF, PCSK5, TRIM2, CD3G, ASPN, TMEM120B, ELAPOR1, GHRHR, TMSB10, AGBL4, S100A13, SMAD1, ITM2B, PLP1, DISC1, COL5A2, CNP, CCL14, FABP4, TAC1, TNNT1, MYOM1, SAMD12, RNF145, LAMC1, SPA17, CNTN4, TMEM213, DAG1, TMEFF2, PDE4B, FRMD4B, FAM20A, ANP32B, MAD2L1, PRR16, CMKLR2, PDE4D, EHBP1, LGALS4, APOH, SPARCL1, FN1, PERP, HNF4G, MLIP, ACKR4, CNN1, CPXM1, LRBA, SYT1, NEFH, ACACA, SLC5A1, NLGN4X, SCGB1A1, NR2F1, APBB2, GYPC, DGAT2, MAN1A1, APOE, RNASE6, GRIK2, CNTNAP2, S1PR1, MYL9, MT-CO2, ALDH2, ANKRD1, CLDN5, HSPD1, DGKB, CLDN4, IL18, AR, F5, ARHGAP10, DST, TUBB, PSAP, PLCB4, SLC1A3, ABCA9, GPM6A, SYTL2, TFF3, DLC1, FAU, OLIG1, CACNB2, MFHAS1, PKHD1L1, KIF27, MEDAG, SV2A, DPYSL2, SDS, DRC1, SSBP2, HSP90AA1, CREB5, LBH, ANXA13, CRP, SEMA3A, CALM2, RPL18A, ALDH1A1, MYL1, SPDEF, IFI30, PLXNA4, BICC1, DNAH9, MFAP5, FREM1, ITGA7, CD24, MYPN, ATP6V0A4, ATP5F1A, AKAP13, GFAP, PHLDA1, ITGA4, RPS14, GALNT5, STAG1, MYBPC3, TSTD1, FILIP1, SCG3, CYRIB, MAP3K20, TIPARP, CKB, FBXO32, TTC28, BPI, NMRK2, TRDN, MUC2, DYNLRB2, ATP1B1, ZNF462, RPS19, NEXN, TKT, COL14A1, RPL31, UACA, SH3BP5, NSF, PDLIM3, GRK3, ATRNL1, SYNPO2, PLA2G4A, KRT7, NCDN, HSPH1, RABGAP1L, TRIM55, ATP2C2, PANK3, MB, PPT1, MZB1, SKP1, TACC2, C3, MMP24, PEAR1, MAN2B1, OTUD7A, ATP5MJ, CD300LG, CFAP298, MGP, ALDH3B1, CCDC50, CLMN, ATP5F1B, DOK6, TPM1, ANXA5, MMRN1, HYDIN, TRPM3, CHRM3, CDH2, NCALD, GOLGB1, LRP1B, NOL4, RPL19, EDA2R, CFP, TNR, TNRC6B, UGCG, PDE3B, RP1, DNAH11, MEIS1, CLCN5, PMEPA1, LRP1, HRG, KCNB2, PPP2R5A, TTC3, MAPK4, BCAM, GSN, RPL35A, TPM3, PRNP, LTBP1, DYNLL1, AHSG, GALNTL6, CNTN1, IL6ST, PLG, DPP6, FOXJ1, ITGA1, PRKCB, SERPINE1, SLC45A3, FLT3, RPS12, MYL2, ERC2, PAN3, SLC38A4, EXT1, KALRN, ENOX1, SDF2L1, KIAA0040, SPCS3, PRDX4, PTTG1IP, ARL15, ABCA10, CPED1, VTCN1, A1BG, PLXNC1, FOXP1, PCP4, SP140, CHCHD10, ABR, CNN3, RFX4, ESRRG, TFAP2B, KIF5B, CALCRL, TM4SF1, EEF1G, ID3, MYOF, KIF3A, VSIR, RAB27B, EHF, TIMP4, MYL3, FOXP2, PDK4, RPLP0, SKAP2, SERBP1, TMEM108, RIMS1, MERTK, CALM1, PGRMC1, CD3D, C4BPA, KLHL41, SLC44A4, APOB, IQGAP1, CAPG, NKG7, NET1, FRAS1, PLCL1, REG4, BRINP3, ITGAL, PDGFD, ACSS2, PLD1, TGFBR2, BMPER, ALOX5, SLC39A14, LHFPL6, GUCY1B1, LPAR1, TNFRSF1B, AGBL1, RARRES1, FAT3, GPAT4, ID1, PFKFB3, SLC1A1, PPBP, LRRC7, TNNI3, CFD, ABCB5, PTGS1, NUPR1, HIPK2, MYLK, GNAI2, FXYD1, COBLL1, PLIN2, RPL10A, PLS3, SQLE, CDON, CYYR1, MT-ATP8, MED13L, FSHB, PTPRG, PTPRN2, DSCAM, RFTN1, TSC22D1, RESP18, GRM7, SLC4A7, MCC, TMEM59L, PRKCE, ARHGAP15, KRT8, NIBAN1, EPS8, PBX1, CITED1, MAGI2, CCDC146, ACTA1, PRSS23, COL4A1, CPB2, SDC2, PCDH7, HMGN1, RPL3, ARHGAP29, RGMB, SCIN, GABBR2, MT-ND1, ANLN, RHOB, XKR4, IGLL1, GNG10, LAMP1, PTPN13, TBX15, SERP1, GPM6B, ANTXR2, GALNT15, ITPR1, LIPA, APOD, WDFY4, KCNIP1, REXO2, TAFA1, GNPTAB, PTGER3, STK33, RSPH4A, TRIB1, DNM3, MEF2A, HP, GDA, RAP1B, CFAP45, NXPH1, SCD5, CHL1, FCRL5, CSRP1, GLI3, KCNMA1, MOXD1, SAT1, TECRL, TIPE3, RPL36AL, CACNA1C, RPS20, RRBP1, MTUS2, ADCY2, UNC5C, MAF, ACTA2, CALCR, MYH11, PNP, SPEF2, DLK1, S100A4, ATF3, STC2, MYO1D, IL1RAPL2, ACP5, PREX2, CTSS, CD74, SNAP25, MT-ATP6, ZEB2, RFX3, PFKFB1, CALY, FABP3, HMGN2, LSAMP, HS3ST1, NRP1, LAMB3, CACNA2D1, RBPJ, NCKAP1L, SLC39A8, ALCAM, FLT1, ARHGDIB, APCDD1, CADPS2, ICAM3, BRD2, RPL14, GZMA, RPL36, CALML4, CLU, NELL2, NRG3, CARMIL1, SEPTIN11, FBXL7, BANK1, REV3L, EGFL7, UGP2, CXCL12, MAL, RPL18, KCNT2, SLITRK6, PDLIM1, TST, ARL5C, ZBTB16, CFAP299, HNRNPLL, VIM, PHLDB2, MYL6, FAM107A, YBX1, TFPI2, STARD13, BACH2, NDRG4, ASS1, AK7, VCAN, SLC6A11, WWTR1, WWP1, MBNL1, CD46, POMC, CMBL, RPL37A, IL1RAPL1, GSAP, SPIB, CNTNAP5, CASQ1, CKM, PICALM, DOCK3, KIF21A, ACACB, CMIP, THSD7A, CAP1, BMPR1B, SNTB1, FA2H, NCOA2, UBB, EXOC6B, CDHR3, RPL27, PID1, EBF1, SCG2, SIK3, MPZL1, SLC1A2, SERPING1, SMC4, MGST3, BLCAP, IL33R, ESR1, CAVIN1, UCP3, PACSIN2, CCDC80, SH3GL3, RPL7, RORA, HSP90AB1, MAP1A, RGL1, CAMK2A, MAL2, ITIH4, ANKRD44, SERPINA1, VPREB3, SETBP1, ST8SIA4, PHACTR1, DAB1, C1R, OPCML, LHB, PALM3, KCNAB1, GM2A, THBS1, GOLM1, RPS4X, RNF150, MCTP1, MYADM, JPH1, SFTA2, FLI1, GRP, APLP2, CFAP52, CPNE4, SPTLC2, C1QB, LUZP2, DSTN, CTSZ, PRF1, CFAP43, SPINT2, PTPRK, ADM, ARHGAP18, TNNI2, PRKG1, ECM2, FABP5, KCNC2, FBLN2, MYO9A, CTSV, EGR1, RBM47, MYOT, MIB1, OBSCN, ATP5MC3, CAMK2G, UBE2J1, XBP1, PPP1R3A, CCDC88A, NTNG1, DNER, COL18A1, UMAD1, TSPAN5, FOS, ARHGAP42, KIF1C, RPL24, GUCY2C, DKK2, S100A8, ABLIM1, C1S, HMCN2, FAM162A, DPYS, SIRPA, MACROD2, STXBP5L, KRT19, CDHR4, RAB3IP, GCNT3, PCSK2, DLG2, EPHA4, BCAN, CDH6, PPP2R1A, GPC5, TMTC2, KCNN3, CTSH, RASSF6, RPL12, BMP4, DRC2, LRRK2, ALDOB, SPOCK1, A1CF, F2R, SPTLC3, CCND3, GALNT17, CLCA1, MEOX2, MSI2, SP110, FLT4, MBP, CALCOCO2, KCNJ3, RGS1, CFB, RPS27, MOBP, MXRA7, PPP3CA, PRRG1, CTNND2, SUGCT, PCK1, TRIM54, PKIB, LRRFIP2, KCNIP4, PIP4K2A, SMOC2, CSMD3, LCP2, ADIPOR2, CGA, EEF2, MCL1, TSPO, RPS28, TNNT3, SEL1L3, DUSP2, BCAS1, ADAM23, ALK, TNIK, PNPLA2, FHOD3, GLIS3, BTF3, SOX2, FBLN5, SLC5A11, ATP13A4, MDFIC, TM9SF3, CCNY, SCG5, TGFBR3, IQGAP2, GLUL, RPL23A, SSR4, LGALS7, ZFHX3, HMOX1, FKBP11, PRDX6, GRN, TRPS1, LGI4, IGSF1, MARCKS, P4HB, ATP5ME, MAP7, SPINK1, CADM2, PEBP1, ARHGAP22, PDGFRA, RPS6, ACTC1, MEF2C, F13A1, SPCS2, TENT5C, FYB1, TRARG1, ADCY5, LGMN, CTSC, BMP2K, RPL30, SLC16A12, PECAM1, PITPNC1, ABCB11, STMN1, LMAN1, C7, ITGA6, CLASP2, PCNA, NCAM1, IFNGR2, CHRDL1, AQP5, RPL9, CRYBG1, EXOC4, NELL1, LECT2, SORBS2, ATP1B3, CSPG5, PPM1L, SPON1, DUSP1, FBLN1, SACM1L, RALYL, EMILIN2, FILIP1L, ATP2A1, RPL11, PSD3, TOX, RCAN2, FTCD, PMP22, ONECUT2, ATP1A1, DUSP6, MYH7B, ART3, MTSS1, MT-CO3, SYNM, NAV2, COL1A1, TCF7L2, SLC25A4, YBX3, VTN, TYROBP, GRIA4, CTTNBP2, TMEM98, ARL4C, PDE7A, ABI3BP, MAPK10, ARAP2, ELMO1, ARHGAP26, TACC1, NRXN1, ASRGL1, LTA4H, AUTS2, CAP2, RBMS3, EFHD1, USP53, LTC4S, FNDC3B, PKM, SRI, PDIA4, TOP2A, RAPGEF2, EZR, CCL21, DNAJC3, ABCA6, EFHD2, TCF4, AGER, LAMA3, NUCLEOLIN, SCP2, DDHD1, SFRP5, DAPP1, FBN1, FGF14, ANGPT1, RPL10, FGL2, RPLP2, RPS23, VCL, TMEM243, KCTD1, FGA, COL4A2, IGF1R, CNTN3, GABARAP, RPL37, SLC8A1, FMOD, TMEM132D, MMP16, CMSS1, POSTN, SBF2, CHKA, FHIP1A, DERL3, CP, DRD2, NTM, FBXL17, CTSB, COL6A2, MT-ND3, F8, SELENBP1, TIMP2, DIAPH2, RIMS2, MAST4, DPYD, FAM3B, QSOX1, NEGR1, RYR1, TNNC1, ECSCR, MS4A8, FOXO3, ADK, ZFPM2, NPC2, ADAMDEC1, ELAPOR2, GRM8, DACH2, SNX29, DES, INA, TM4SF20, GLCE, ETV6, IMMP2L, EPB41, PARD6B, FSTL1, SPP1, SVEP1, FXYD3, NFIB, SNTB2, NDUFB2, AIF1, KIF16B, EVI5, CLASP1, RPS9, MARCHF1, PROCR, FKBP5, GPHN, SRGN, PRRX1, DMBT1, ALAS1, GJC1, TMEM117, MAOB, RPSA, SMAD3, RNF220, CACNA1D, MAFB, CCNI, LAMA2, PSMB8, ABCC9, CHST11, FRMD4A, CCDC3, COL19A1, GAB2, ADGRB3, DEK, ANXA2, CLSTN1, LGALS2, CCSER1, DAB2, C5, LY75, KCNQ5, MS4A1, SCN2A, USP54, NRP2, SEC11C, CCN1, TJP1, RPL5, RPL6, FHAD1, CCDC68, RAC2, AKAP12, RASL12, NYAP2, EAF2, RPS15, ALPK3, ZFP36L2, NBEA, FOLR2, TMEM263, CRISPLD2, BNC2, PTPRJ, DSP, TMCC3, HSPA8, CDH19, TUBB2A, ARHGAP21, ADGRE1, ITIH5, KNG1, KDR, MSR1, PRKCH, DAPL1, RPLP1, ITGB2, DPP10, SSR1, GK, QKI, ANKS1B, EDNRB, PTGDS, TNFSF10, OAZ1, TM4SF18, LRRTM4, PLEKHF2, PLXDC2, HMCN1, CLTC, VAT1, LYN, CEACAM1, EPHX1, CAB39L, YWHAG, DIRAS3, AKAP9, PBX3, NR2F2, SYNGR2, KHDRBS2, CADPS, RTN1, AMBP, AGMO, SLC22A16, SLC8A3, PIK3C2G, EPB41L4B, GABRB2, OLFM4, RAMP3, SULF1, TRIO, NPC1, GAB1, RORB, CLSTN3, BTG1, TMEM131L, VPS13B, ACTB, SERF2, RPS26, ZNF385D, GPATCH8, CD9, ZC3H12B, STAB1, HIP1, ADIPOQ, KRT15, CIITA, CD63, RNF207, RIPOR2, PDE7B, GABRB1, CACNA1A, RARRES2, FCER1A, CAMK2D, CTNNA2, HADH, IER2, SEMA3C, SAMHD1, COL3A1, STPG2, SLC17A6, FMO5, CFI, DNAI4, PTMA, GATA6, SIX6, LAMP3, C9, BGN, RPS7, DOCK8, JAZF1, DEPP1, EEF1D, RALB, RPS5, TNFAIP8, RPL21, JAML, ANK2, ZSWIM6, LGALS1, TNFRSF17, FMNL2, SCN3A, ITGA9, VWA5A
Column: ADVS-12-e08847-s001.xlsx-Table_S6-Table_S6_The_top_100_genes_highly_expressed_in_each_cell_type

Genes (90): ANKRD17, COL23A1, RPA2, CSN2, VPS9D1, CSN1S1, MED18, DEF8, BTC, POLR3F, AHCYL2, DPEP1, CPA1, DBNDD1, DZANK1, ZNF800, PAWR, PPP1R8, SCRG1, RYBP, TCF25, CPA5, CENPC, NT5DC4, CEP41, ZNF469, RELCH, DCUN1D1, SMO, ARF6, SPIRE2, METTL25, FANCA, CPNE7, CDC50B, CABS1, TRHDE, OVOL2, RPL13, SHCBP1, ANKRD11, FSTL5, MYLK, CKAP2L, SPRYD7, XKR8, KPNA3, ATP11B, VPS35, THEMIS2, RPTOR, CDK10, EYA3, SPG7, STN1, PPFIBP2, FAM237A, ADAM23, AUTS2, ATP2B1, RBFOX2, PIGN, STX12, KALRN, KAT14, SULT1E1, SAP30, PECAM1, ADAMTSL1, SESN2, HACE1, IL1A, ZNF831, UBE2H, TMTC3, MILR1, SMPDL3B, CEP290, MYLK3, PET117, ORC6, ZNF276, ZC3HC1, YTHDC1, DRC4, STATH, KLHDC10, DYTN, VTI1A, SPATA2L
Column: ADVS-12-e08847-s001.xlsx-Table_S7-Table_S7_The_candidate_genes_under_selection_in_dairy_river_buffalo

Genes (34): CSN1S1, ANKRD17, YTHDC1, HACE1, MYLK, TRHDE, VTI1A, KLHDC10, PPFIBP2, KALRN, RYBP, CPNE7, CEP290, UBE2H, TMTC3, ARF6, CSN2, FSTL5, RBFOX2, AUTS2, RELCH, SULT1E1, DCUN1D1, RPTOR, CENPC, ADAM23, DZANK1, PAWR, AHCYL2, DBNDD1, ADAMTSL1, ATP2B1, ANKRD11, RPL13
Column: ADVS-12-e08847-s001.xlsx-Table_S9-Unnamed_1

Paper: PMC12499429
